Source: Rummagene, which extracts columns of genes from supplementary tables. Genes are given as human symbols even where the study used another organism, and not in the table's order.

Genes (107): DEF8, FAM209B, ZNF830, KPNB1, FBXL19, ZCCHC2, CLDN6, HIPK4, PNPLA5, SRXN1, ISLR2, AKAP8, REX1BD, ZNF286A, ZNF749, KIRREL2, CNKSR2, KLHL34, IFNAR1, BRCC3, TMEM191B, CACNA1A, FLRT3, AP1S2, CILP2, JPT1, GSK3A, THOC5, ASMTL, FBXW9, STOML1, TUBA8, TMEM200C, ALKBH5, MED31, OCEL1, LRP3, HAPLN4, MN1, TMPRSS9, PDHA1, SLX4, GSS, CHIC1, YIPF2, ALDOC, TP53RK, FGF22, MOCOS, TBC1D16, C2CD4C, SYNE4, FAM156A, GNAZ, SACK1D, PIM2, OR7D2, SYTL5, PBX4, CDIP1, RBM12, GINS3, MAGEE2, SGSH, ZCCHC3, SNRPN, DNAAF9, PRKACA, NUDT10, ZNF233, ZNF93, SIPA1L3, ZNF821, ZSWIM9, SYT5, MYO15A, TSC22D3, PDK2, HDIP1, CALM3, YWHAB, KCNH6, APPBP2, RTN2, ZNF385C, NOTUM, ZFP28, ZNF521, IL17RA, WDR45, PJA1, GAREM1, PSMD7, MBOAT7, GNG7, NPIPA2, NDRG4, SYP, CMTM1, MYH10, TMEM63C, LDOC1, ELL, CDS2, PKMYT1, GINS1, SLC6A4
Column: elife-70779-fig8-data2.xlsx-Raw_enrichment_results-Unnamed_1709
Caption: of the adjusted p-value of each term. See also Figure 8—source data 1 and **Figure 8—source data 2**  Enrichment results of the genes in the consensus module (colored ‘turquoise’)

Genes (106): OTUD5, PNPLA3, WIZ, DACT3, TOMM34, LRFN3, PTPRT, TTC19, TAF4B, DPF1, LIG3, NANP, MGRN1, RAB39B, TMEM191B, C17orf100, NF1, NDRG4, FHOD3, TM6SF2, TMEM143, ARHGAP28, PMEPA1, MIEF2, ZNF682, CIC, PVR, ALKBH5, ASMT, ATP6AP2, DGCR6, NALF2, ABHD8, MMP24OS, CACNA1F, ADGRL1, EPB41L1, PSMD7, OPA3, NETO2, TNPO2, ISLR2, GGA3, SAMD14, RCVRN, PALM, SLC26A11, SNURF, TIMM29, SH3KBP1, NEXMIF, ZNF14, FAM222B, CHGB, SYAP1, BCAS3, SCRT2, VN1R1, CYP1A1, MBTPS2, ZNF559-ZNF177, GOT2, SHC2, TRAP1, TBKBP1, GNG7, SPTBN4, DRICH1, ACSL4, PPP6R1, SGSH, FASN, CCDC47, OR1F1, ALKBH6, STX1B, GLG1, KCNB1, NF2, TMEM59L, MAGIX, ZNF470, DIRAS1, DNAJC28, KCNH4, ASXL3, NUDT11, XBP1, GPI, MAGEE1, PALM3, REX1BD, ATRN, PBX4, MAGEC3, CMTM4, GPR173, NGB, LENG9, TMEM121B, CDH7, PCSK2, ADISSP, TRIB3, NOMO1, CLDN6
Column: elife-70779-fig8-data2.xlsx-Raw_enrichment_results-Unnamed_1710
Caption: of the adjusted p-value of each term. See also Figure 8—source data 1 and **Figure 8—source data 2**  Enrichment results of the genes in the consensus module (colored ‘turquoise’)

Genes (108): CDC25B, DLGAP4, BICDL2, SRXN1, SMARCA4, TRMT6, METTL2A, PAFAH1B3, BRSK1, TOMM40, ZNRF1, RBBP7, LTBP4, DBNDD1, SLC1A6, GSPT2, XKR7, ITFG1, ZNF14, PTCHD1, ATP6V0A1, MISP, DIRAS1, PPP1R3F, GRB2, PARVB, TMED8, DGCR2, KCTD1, SMIM17, ZNF554, GRIPAP1, NLRP2, SLC26A11, PDCD2L, SYNGR4, ADCY9, RTBDN, ADISSP, YJEFN3, PTPRM, SYS1, RAD51D, SYP, CABP7, EIF1AX, ATRX, PPP1R9B, CYP1A1, AFF2, EIF2S3, SRSF6, GABRB3, GART, TRPC5, MMP24, ZNF263, SP6, CENPV, TVP23B, BFSP1, SPINT2, CELF4, ASGR1, DGCR6, CSNK1D, FAM110A, STRN4, ZDHHC15, CDH8, SYNE4, RAB22A, LRRC37B, ZNF668, PRKACA, FLOT2, DDA1, KREMEN1, NOL4, GOT2, PEX26, GH1, ENDOV, VPREB3, DLG3, ZNF93, PDXDC1, CA7, TMLHE, PTGIS, ZNF626, GAS7, TSPYL2, LMAN1L, ZNF562, TMX3, TMEM59L, EPS15L1, ARSF, CASK, KLHL26, GLYR1, CLIP3, MADCAM1, ZNF772, MIEF2, GLG1, QPCTL
Column: elife-70779-fig8-data2.xlsx-Raw_enrichment_results-Unnamed_1711
Caption: of the adjusted p-value of each term. See also Figure 8—source data 1 and **Figure 8—source data 2**  Enrichment results of the genes in the consensus module (colored ‘turquoise’)

Genes (108): TVP23B, GABRA5, RAB40B, PIN1, SUGP2, CCDC120, ZNF835, PANK2, HCN2, DOC2B, TLK2, TM9SF4, SLC1A6, ACOT9, LRRN4, NLE1, SPRY3, CDH2, ZNF556, SAMD15, ZNF529, NPTX1, GTPBP3, OR1F1, MAPRE2, USP27X, CDH8, CATSPERG, CPLX3, FGD1, NAGPA, CLTCL1, RRAD, HTR2C, SLC2A11, GNAS, ZNF549, ZNF287, RPS6KA3, SCRT2, AKAP8, RAB12, PRSS36, UQCC1, SLC5A3, PHKB, SEC14L4, FKRP, NUP50, ZNF66, ENDOV, NHS, MAST1, SCO1, L3MBTL1, THOP1, COASY, PPP1R3F, GP6, DLG4, TMEM74B, TUBA8, SACK1G, RRN3, PLPPR3, XYLT2, IL11, SLC35E1, DMWD, SCN4A, KAT14, PRR15L, MAGED1, RHOT1, RASL10A, NONO, CLPTM1, IDS, ZNRF1, PIGT, DHRS13, ZNF93, DOK6, ZNF626, CDC25B, MAGEE1, DGCR2, ARK2N, ZNF181, SPATA2, HDX, BEAN1, CORO7, ZFP1, TIGD7, PDK3, ALKBH6, LMAN1L, ELAVL3, NDRG3, NUMBL, PRR19, GRIN2D, KLHL26, SHROOM2, GALR2, SLC9A7, CILP2
Column: elife-70779-fig8-data2.xlsx-Raw_enrichment_results-Unnamed_1712
Caption: of the adjusted p-value of each term. See also Figure 8—source data 1 and **Figure 8—source data 2**  Enrichment results of the genes in the consensus module (colored ‘turquoise’)

Genes (109): CMTM1, ZNF682, SEC14L6, PDK3, TMEM185A, QTGAL, CYB561, ULK3, CPLX3, ZNF653, RTTN, CHAF1B, ZNF416, SPRED3, ZNF430, EGLN2, RHBDL3, GEMIN7, YBX2, SEZ6, ZNF554, B9D1, RDH13, TMEM145, TMEM191B, PEG3, PBX4, EPN3, ARHGAP35, CLIP3, NPIPA5, INO80C, MTCL1, NUDT10, AKAP8, TRIM72, FARSA, DNAJA3, KCNJ14, LIAT1, POLRMT, UBE2S, HCCS, MYPOP, AP1B1, ADAT1, SACK1G, LSM14B, SCML2, SIRAL2, CDK16, C20orf202, SPAG4, WIZ, RETREG3, CLCN5, UNC13A, OR2C1, KLHL13, SHFL, APOOL, AHSA1, WFDC2, ALG1, GAREM1, ZNF382, BCAS4, UBQLN2, ARMC6, CLTCL1, RNF24, DSN1, NPTX1, ZFY, CES4A, MAGED4B, FAM110A, ZNF263, TOX2, CCDC144A, CRTC1, KLHL34, BEAN1, LONP2, GABRG3, ZFP1, C20orf203, ADPRM, LRRC37A3, SEPTIN5, ZNF57, NHSL2, NFE2L1, ARK2C, RNF157, AP2B1, POLR3F, SLC9A5, MED26, ZNF30, WDR45, LANCL3, ATRX, CABIN1, FAM219B, BAIAP2, AZU1, AP5S1, BMP2
Column: elife-70779-fig8-data2.xlsx-Raw_enrichment_results-Unnamed_1713
Caption: of the adjusted p-value of each term. See also Figure 8—source data 1 and **Figure 8—source data 2**  Enrichment results of the genes in the consensus module (colored ‘turquoise’)

Genes (108): FGF22, RASL10B, ZNF556, SLC39A6, ST8SIA5, PPP1R12C, APBA2, ALKBH1, RSPO4, ATP6AP2, ZNF711, CALR, ZNF14, ANGPTL6, PVALEF, SIM2, BMERB1, NEFH, VPS53, NUDT11, LRRC36, HOMER3, TUBG1, SLC9A5, ZNF628, RALBP1, ARVCF, ADRA1D, GABRQ, VAT1L, MED16, CMTM4, RNF112, CDKL5, RPTOR, FAM156A, TAB3, B9D1, B9D2, PLD6, SRC, ZNF304, PANK2, MSL3, RGS9, NPAS1, MAGIX, ECSIT, ZNF567, GDAP1L1, CACNA1G, USP11, FAM219B, ADNP, EIF2S3, CDIP1, CYTH2, ZNF714, ZNF174, SS18L1, GTSE1, RBM12, TMEM38A, ZCCHC12, PRPSAP1, ZNF77, TMX4, MAP1S, NOVA2, ACE, C17orf75, HNRNPL, FXYD7, ADAT1, CMTM1, SEPTIN5, NEURL4, UBE2Z, DNMT3B, CLUL1, WIZ, ACOT8, UPB1, DGCR6, N4BP1, CBLN2, MAP2K4, OSBP2, SLC25A42, ZNF529, SNPH, NUDT10, PYDC1, SPIN3, NOL4, GIT1, ZNF626, ZIK1, PPP1R37, RBBP9, RTL5, AP1M1, RPP25, PGK1, TIGD7, ULK3, MEGF8, METTL22
Column: elife-70779-fig8-data2.xlsx-Raw_enrichment_results-Unnamed_1714
Caption: of the adjusted p-value of each term. See also Figure 8—source data 1 and **Figure 8—source data 2**  Enrichment results of the genes in the consensus module (colored ‘turquoise’)

Genes (109): PRNP, GEMIN4, MAPRE2, HSD11B2, PLCB1, R3HDM4, NKPD1, SLC47A1, GSPT2, FLCN, ATP1A3, BORCS8, BLCAP, NAP1L3, PDK3, RNF24, SLC6A4, VAT1L, ENTREP2, DMKN, CBLN1, HDHD2, ZNF57, SIN3B, CA7, THOC5, SCAMP5, SGSM1, CITED1, ADCYAP1, DDX3Y, ICAM5, AP1M1, CMTM4, LANCL3, ZSWIM3, ZNF93, CDYL2, CNFN, DLGAP4, SEC23B, PHOSPHO1, ZNF91, NSDHL, DGCR2, ZNF597, SUGP2, NUDT11, TMEM74B, KCNG1, BBC3, SYT5, ZNF493, OR2C1, CCDC106, MGRN1, FSCN2, GNB1L, UBE2O, PRPS2, ZNF441, RPS6KA6, GPR173, PNMA8B, TNK1, MOCOS, LMTK3, ARHGAP44, VN1R1, PPEF1, NRXN3, FAM219B, LRRC36, GGNBP2, CA10, ZNF843, CABLES2, NECAB3, ABCC1, NKRF, CACNA1F, RPP25, EPS15L1, FBXO27, KCNH6, TLE6, NETO1, CCDC188, ZNF569, ABAT, DRG1, BAIAP2, ZNF382, PSMD11, SIRPB1, KRABD4, ZNF41, HLCS, FITM2, ARHGEF9, TUBG2, PALM, ZNF66, TBC1D22A, ZNF530, CACNG5, KCNN1, VAPA, NACC1
Column: elife-70779-fig8-data2.xlsx-Raw_enrichment_results-Unnamed_1715
Caption: of the adjusted p-value of each term. See also Figure 8—source data 1 and **Figure 8—source data 2**  Enrichment results of the genes in the consensus module (colored ‘turquoise’)

Genes (108): ZNF682, ZNF772, DHRS11, TIMM22, SLC35E1, DYRK1A, CDK5R1, TLE5, EIF4ENIF1, NAPG, CA7, SPHK2, CCDC47, GSPT2, SLC5A2, SLC9A7, RPP25, PPP1R3F, LAMP5, ZNF407, ZNF208, TOM1L1, HSD11B2, CCR10, EPS15L1, FAM133A, ATP9A, LRFN1, NNAT, ZNF154, ZNF430, CTSA, ATP6V0D1, PVALEF, TTPAL, TMSB4Y, LPIN2, FAM117A, GID8, PROSER3, PDHA1, MEIS3, CALM3, SIRPA, ZNF574, ARMC6, AMER1, FBXO22, FAM156A, CTIF, CENPN, EXOC3L2, PABPC1L2B, CACNG4, NLGN2, TSPYL2, ZNF675, PHLDB3, TAFA5, ZNF567, ZNF174, RRAD, OCEL1, NSMCE3, ZNF77, SCAMP5, TRAPPC2, MED9, MAST3, ZGLP1, GLYR1, HDX, SEZ6L, NDRG3, ELAC2, BRSK1, GSS, RTN4R, INO80C, SYN1, FHOD3, KISS1R, TMEM186, COX11, NCAN, ARHGDIA, NAA20, ADRA1D, ZNF570, IFT38, CDYL2, NF1, MISP, SEPTIN5, IER2, RTL10, NIPSNAP1, SEPTIN6, SLC23A2, ZNF69, HEATR3, CYGB, PNMA3, SEL1L, XK, NOMO3, AKAP10, EPN1
Column: elife-70779-fig8-data2.xlsx-Raw_enrichment_results-Unnamed_1716
Caption: of the adjusted p-value of each term. See also Figure 8—source data 1 and **Figure 8—source data 2**  Enrichment results of the genes in the consensus module (colored ‘turquoise’)

Genes (108): SLC35G6, CES3, ARHGDIA, NAGPA, COX10, TLE6, CHRNA4, CACNA1A, PABPC1L2A, RAI1, SCARF2, IL11, SH3KBP1, ZNF335, PIK3R2, MAFG, CTCF, ZFP64, ZNF549, ZNF91, FGD1, FDX2, PJA1, NRG4, MRM1, ALG12, ABHD8, DBP, PLPPR3, ATP6AP2, PAK5, TIMM50, TSPYL2, SYNE4, MED26, ZNF493, ZSCAN5A, ARVCF, B3GALT5, SLC35E1, SLC8A2, AP1S2, KAT7, ZNF671, FLRT2, CDK16, SERINC3, ZNF540, PMM2, GNAL, AKAIN1, TTI1, SCN4A, MARK4, DSN1, GNB1L, PDYN, ZNF597, NF2, FBXO22, ASIC2, ZNF878, CDS2, SLC9A7, CENPN, ZNF569, TOX3, BECN1, DEDD2, ASPHD2, ATP6V0D1, PISD, DYM, ZNF626, USP22, ARK2N, POLR2E, NLRC3, CMIP, PSMD12, RUSF1, LRRC37B, GNA11, PRNP, MXRA7, PNMA6A, HLF, RRAD, GOLGA8H, SPAG4, MAGED4B, STK35, ABR, RNF113A, XRCC1, ZNF711, SLC25A42, DACT3, CRNKL1, ZNF726, DIAPH2, HAPLN4, ELK1, SCAMP5, SLC39A6, PTGR3, USP27X, COX11
Column: elife-70779-fig8-data2.xlsx-Raw_enrichment_results-Unnamed_1717
Caption: of the adjusted p-value of each term. See also Figure 8—source data 1 and **Figure 8—source data 2**  Enrichment results of the genes in the consensus module (colored ‘turquoise’)

Genes (109): POLR2A, EPB41L3, MOCOS, DEPDC5, CABP7, ANKEF1, ZNF675, RHOXF1, CA11, CFAP61, RTL10, LRRC37A3, CARMIL2, CDH13, CTCF, TOM1L2, CES3, FGD1, DHPS, ZNF630, ZNF208, CASK, ZNF66, TLE5, FAM156A, ITGA3, CHMP1B, ZIK1, TRMT2B, TM6SF2, USP11, IRGQ, OTUD7A, ZNF526, FBXO22, ELK1, LIPG, UBE2S, HLF, USP7, AZU1, MYADML2, CELF5, BORCS8, ERCC2, PKIG, CBARP, PALM3, VSTM2B, GALR1, KPNA2, CHGB, SLC32A1, ZNF582, NPIPA9, CES4A, CLIP3, MAFG, IFT38, GALC, CRK, KCNQ2, SELENOV, MOV10L1, MED26, SRC, SLC12A5, MAP7D2, ZNF814, KLHL22, STK35, MMD, MAGED2, ALG1, PRDM15, TMEM132E, CMIP, NALF2, PTGES3L, TMEM38A, ZNF570, KPTN, CHIC1, KRABD5, RBBP7, RBM12, NECAB2, PCDH19, RPGRIP1L, NOP56, HPS4, TMEM266, SIPA1L3, PDE4A, ACACA, SLC23A2, KCNJ12, NUDT10, PNMA6F, HS3ST3B1, STRN4, ARK2C, SLX4, JMJD6, RAB3A, CYP24A1, CCDC188, DDA1, RHOT1
Column: elife-70779-fig8-data2.xlsx-Raw_enrichment_results-Unnamed_1718
Caption: of the adjusted p-value of each term. See also Figure 8—source data 1 and **Figure 8—source data 2**  Enrichment results of the genes in the consensus module (colored ‘turquoise’)

Genes (107): INSM1, DLG3, KCNN4, KRABD4, EEF1A2, RTN4R, METTL22, CES4A, ZNF529, CARMIL2, C19orf12, CDH22, CSTF2, SSBP4, ST8SIA5, SLC16A2, BLCAP, MYADML2, TMEM255A, MYO5B, CHRNA7, PDK2, GSK3A, FUT1, NOS2, ZNF667, SNAP25, GID4, RGS9, ARVCF, TMC2, SLC9A5, ZNF286A, MN1, NLRC3, PRKACA, MPPE1, PI4KA, TMEM35A, CDKN2D, YWHAH, ZNF681, MED16, PEAK1, RPS6KA3, SPATA7, TRMT6, EFNA2, TMEM38A, TADA2A, ZNF530, KCNK15, ZNF41, GNA11, TMEM200C, MFSD11, NAPA, CCDC157, ZSCAN18, ACTR5, PNCK, TSPYL2, GTPBP3, NUDT11, CDS2, SLC37A1, PORCN, TMEM266, HAPSTR1, PTPRA, NOG, FHOD3, DOK5, RHBDL3, RUNDC1, CCDC106, TRO, SIPA1L3, ARSG, EID2B, ZNF430, ZNF267, YJEFN3, SLC38A8, NHS, SLC43A2, FZR1, KCNG2, NOTUM, DPF1, NECAB2, NCAN, FBXW9, UBQLN2, ZNF675, CDH13, FKRP, SIN3B, PARD6A, ZNF830, DENND6B, TRAP1, FTO, MMD, SENP3, POLR1G, PHF20
Column: elife-70779-fig8-data2.xlsx-Raw_enrichment_results-Unnamed_1719
Caption: of the adjusted p-value of each term. See also Figure 8—source data 1 and **Figure 8—source data 2**  Enrichment results of the genes in the consensus module (colored ‘turquoise’)

Genes (108): SLC38A8, CACNG5, PPP1R16B, PDZD4, HAPLN4, GNAO1, TTC19, SSTR2, DRG2, DPF1, GFOD2, DUSP14, CTIF, ABAT, ZNF541, USP51, TULP2, LIG3, PKNOX1, CELF5, CBLN4, SLC66A2, RAC3, SCG5, PPP1R9B, GDE1, SLC9A5, C17orf75, TTI1, SBF1, TP53RK, DGKE, TTC8, ZNF382, TP53TG3D, EBP, PEAK1, PARD6A, SMPX, CELF4, LRRN4, TRMT2B, TIMM8A, ELL, NAPB, NOTUM, SPINT2, LRRC36, ZNF222, NHSL2, ZNF714, ZXDB, ISM1, ZNF681, ARHGAP28, ADGRL1, MAGED1, EFNB3, WFDC2, ZNF329, OCEL1, DLGAP4, SLX4, SEH1L, SNAP29, TANGO2, GRIN2A, XIAP, ZNF726, NOP56, RILP, FOSB, PITPNB, RNF215, NECAB2, CCNE1, ZNF134, RLIM, SIN3B, NLK, EPN1, ZFP28, CARM1, CHGB, UNC13A, NOG, SKA1, CIC, TOM1, LINGO1, AVP, STMN3, IQSEC2, CILP2, R3HDM4, MGAT5B, PSMC4, ZNF74, ELK1, SLC9A7, ADCY9, TNPO2, MBTPS1, VAT1, NPAS1, RAI2, MFSD12, PWWP3A
Column: elife-70779-fig8-data2.xlsx-Raw_enrichment_results-Unnamed_1720
Caption: of the adjusted p-value of each term. See also Figure 8—source data 1 and **Figure 8—source data 2**  Enrichment results of the genes in the consensus module (colored ‘turquoise’)

Genes (107): THUMPD1, ZNF551, TRAP1, KISS1R, MEIS3, MAPK8IP2, INSL3, RNMT, DGKE, TSHZ3, ZNF630, IDH3A, RIT2, SEC14L4, ARL4D, MACROD2, MBTPS2, CACNG4, RASD2, MBTPS1, CCDC188, LRRC36, SLC32A1, BMP2, ZXDB, ZNF285, ZNF470, U2AF1, ZNF544, PBX4, AKAP1, ZNF567, TBC1D3L, GNRH2, RBFA, DUS1L, YIPF2, MAST1, ACOT8, RAE1, FGD1, SPINT2, LHB, ZDHHC15, SULF2, PGBD4, CATSPERG, ZNF726, PSMD11, XYLT2, PTPRM, CORO7, ALKBH5, ZNF493, HSDL1, RTN2, TMEM59L, SYNDIG1, UBOX5, RPA1, TSPYL2, TMEM35A, TENM1, TDP1, RTL5, L1CAM, RASL10A, ATF7IP2, TBC1D25, P2RX6, DCC, FZR1, SACK1D, CHD3, TMEM97, PAFAH1B3, VSTM2B, TM6SF2, TRMT6, CENPV, ABHD8, TK1, HSD11B2, GLA, RAC3, BABAM1, ZSCAN5B, COG1, APC2, TMEM186, LINGO1, SCML2, RAD51D, ZSWIM9, CDK16, DNAJC5, THAP11, AMFR, LIPG, ZNF546, SLC1A6, NDRG3, AMER1, SCARF2, VPS35, PIP5K1C, GFOD2
Column: elife-70779-fig8-data2.xlsx-Raw_enrichment_results-Unnamed_1721
Caption: of the adjusted p-value of each term. See also Figure 8—source data 1 and **Figure 8—source data 2**  Enrichment results of the genes in the consensus module (colored ‘turquoise’)

Genes (107): MAGEE1, USP51, CATSPERG, SEC14L6, PLCB1, ERVK3-1, TOP1, REXO5, NUDT21, RAB37, DUS1L, SLC12A6, KLHL22, DNAJA4, ADAD2, RBFOX2, BMP2, C19orf12, WDR13, DSN1, PCSK2, THAP11, PLK5, TMEM143, ATP6V0D1, DDA1, KCNB1, KCNAB3, ABHD8, NEFH, POLR2E, ACOT9, RRP1B, ATP6AP1, RTN4RL1, EPN3, ZNF780B, EPX, TIMM8A, ANKRD27, DUSP3, ADCY9, MATK, ZNF180, MYO5B, MIEF2, TMEM191C, ZNF582, ARHGEF9, PGS1, PMEPA1, SOCS7, GGN, QPCTL, SYT4, ZC3H12B, ORC6, HSD11B2, ZNF519, SMIM17, SHANK3, LIN7B, VMA12, DCAF12L2, USP11, ADNP2, KPTN, KLHL26, FASN, ZNF287, FASTKD5, FARSA, MFSD12, CACNG1, RAB12, FTSJ1, HSDL1, AVP, ZNF91, DNAJA3, TVP23A, KCNN1, CITED1, CDKL5, YJEFN3, CDK5R1, AKAP8, ACTR5, PSMC1, VSTM2B, SAMD10, ZNF829, ZNF154, RTN4R, PCSK1N, ARMCX1, ZSWIM3, ENTPD6, ZNF14, AKAP1, PMM2, FGD1, PRR19, TIMM29, NLE1, MBD2, EDC4
Column: elife-70779-fig8-data2.xlsx-Raw_enrichment_results-Unnamed_1722
Caption: of the adjusted p-value of each term. See also Figure 8—source data 1 and **Figure 8—source data 2**  Enrichment results of the genes in the consensus module (colored ‘turquoise’)

Genes (106): AP2B1, SERPIND1, PYGB, MTCL1, PCSK1N, PTPRT, UBE2L3, TMEM145, MPP3, PDK3, PABPC1L2B, EPOP, TSPOAP1, CACNA1G, CALR, CRTC1, SPRED3, UBQLN2, LDAF1, ZNF587B, PSMD12, DDA1, TCEA2, ZNF667, BFSP1, MAP1S, PVR, RPS6KA6, ASIC2, SETBP1, REXO1, NAPA, CILP2, MAST3, GLA, ZNF835, WDR7, EDC4, BLCAP, TIMP2, ZNF780A, MAGED2, FADS6, TMX4, CCNE1, SYNGR4, LZTS3, PLD6, SLC35A2, SGSM2, CSNK1D, ALOX12B, CDIP1, ZNF430, ZNF585A, CORO7, DDX28, PDXK, WIZ, HDIP1, DMWD, MEAK7, ATP6V0D1, GGN, PPP1R16B, CTSA, PIP5K1C, CALM1, CRABP1, PLCB4, MBD1, CARMIL2, ACR, TVP23B, FASN, SCARF2, ARMCX3, OCRL, VSTM2B, C19orf73, LPCAT4, AMER1, C19orf12, ZSCAN22, SARM1, TDRD12, CLEC16A, CBARP, WFDC1, RS1, ZFR2, ZNF41, ESCO1, USP7, THOC5, RAB22A, AR, FOXRED2, PORCN, C2CD4C, ADAD2, GDI1, SMARCA4, OGFOD1, PTGIS, SLC35E4
Column: elife-70779-fig8-data2.xlsx-Raw_enrichment_results-Unnamed_1723
Caption: of the adjusted p-value of each term. See also Figure 8—source data 1 and **Figure 8—source data 2**  Enrichment results of the genes in the consensus module (colored ‘turquoise’)

Genes (106): RYR1, OPRL1, TTC7B, CANT1, INSL3, EFNA2, ZC4H2, TMEM132E, GPATCH1, RMC1, GINS1, ARK2N, ZNF814, RNF43, FOXK2, GNAS, PABPC1L2A, TJP3, SKA1, PIP4K2B, KLHL22, B4GALT5, GATD3, HAPSTR1, PLPPR2, ZFP28, ESRP2, ARMCX2, POLR3F, CHRNA5, SACK1G, RASL10B, KPNA2, RAD23A, ZNF541, UBL4A, PIK3R2, ANKRD27, SRSF6, USP51, C19orf12, DDX28, NUP93, ZNF91, ZNF711, HOMER3, PIM2, KLF16, MGRN1, FLCN, KCTD2, RMI2, PLCXD1, MYPOP, TRIM37, CTCF, NETO2, SACK1D, OSBP2, ALOXE3, PLCB1, MEAK7, KCTD17, PPFIA3, MPP2, EBP, CCNE1, SLC12A5, CSNK1D, USP10, TAB3, SLC35A2, DDRGK1, NNAT, ZNF875, GTPBP3, PARD6A, PAK5, PJA1, MADCAM1, CRYM, UNC119, PPEF1, DNAJA3, MAP3K10, TOMM40, ZXDB, PEG3, RALBP1, MEGF8, NIPSNAP1, CA10, ST8SIA3, GRIN2D, ZNF584, GJD2, ARMCX1, WFDC1, SYN1, ATCAY, MAPK1, XPNPEP2, PBX4, P2RX6, MNT, AP1M1
Column: elife-70779-fig8-data2.xlsx-Raw_enrichment_results-Unnamed_1724
Caption: of the adjusted p-value of each term. See also Figure 8—source data 1 and **Figure 8—source data 2**  Enrichment results of the genes in the consensus module (colored ‘turquoise’)

Genes (108): ARMC7, ZNF470, HCN2, CNFN, NMRK2, APC2, ARMCX3, L3MBTL1, PPM1E, CAPN12, G6PD, CCNP, GSE1, ANKRD29, NACC1, TOP1, INPP5J, SNN, RBFOX3, PLCB4, ZNF280B, WDR88, ZNF93, PLA2G15, ZNF830, CABP7, UNC13A, PGBDF, ZNF749, MATK, KCNJ14, MEAK7, RBBP9, AMER1, ZSCAN1, ZNF132, AIRE, PAFAH1B1, GRIPAP1, PIGS, CCNE1, SUGP2, ZNF569, VAPA, USP10, ELAVL3, TMPRSS6, SLC17A7, LSM12, ARK2C, TBC1D25, VSTM2L, PDZD9, TSHZ3, DYNLT3, ESRP2, ITFG1, EDN3, DCC, UBQLN2, GRIN2A, HES7, GFOD2, ASMTL, SLC7A4, KCNN1, EPS15L1, MED9, ZNF726, PI4KA, NALF2, RPS6KA5, SLC25A14, ARSG, RAB3A, ELK1, GLYR1, TOM1L1, LASP1, ARL2BP, CDIN1, BEX5, CLPTM1, LOC102724200, NOVA2, KCND1, DNAAF9, CDH22, ATRN, CHRNA3, SMG8, TDRD12, CSNK1G2, CDIP1, CHIC1, ANKEF1, DIAPH2, ZSWIM9, NEDD4L, CARMIL2, B9D1, TPX2, ZC3H12B, SPATA2, FOXK2, MAP7D2, UNC119, RAB40B
Column: elife-70779-fig8-data2.xlsx-Raw_enrichment_results-Unnamed_1725
Caption: of the adjusted p-value of each term. See also Figure 8—source data 1 and **Figure 8—source data 2**  Enrichment results of the genes in the consensus module (colored ‘turquoise’)

Genes (109): MAST3, ATRN, IKBKG, ZNF324B, CBX8, GRIPAP1, TBCD, PLK5, DLG3, PHKB, PJA1, GRP, EIF1AX, KIAA0513, ATCAY, HNRNPL, GDPD1, COX11, POLRMT, NAPG, THAP11, RAI1, ANKRD27, PARD6A, SRSF6, TTC39C, SSTR3, TSHZ3, WDR13, VAMP2, SLC16A2, SMIM17, TTI1, MAP1S, NAGPA, ZNF772, SPIN3, FBXO31, TRIM37, G6PC3, GEMIN7, EEF2K, PPP5C, BTBD2, PDE4C, SSTR2, LSM14B, ZNF630, TMSB15A, SYTL5, SLC24A3, HDHD2, KCNB1, SCAF1, PLA2G15, ADNP, ALDOC, CIAPIN1, SLC35E1, SNAP29, DRG1, CX3CL1, ARMC6, PCDH19, ZNF570, SLC7A6, ZSCAN18, ZNF682, SLC47A1, PAK5, GRIN2D, LIG3, RAB40B, SNAP25, MBD2, GGNBP2, LOC102724594, ADISSP, TXNDC11, ZNF653, RASGRF1, LASP1NB, TMEM191C, TFE3, ARHGAP36, TM9SF4, FAAP24, GNAZ, CYTH2, JPT1, ZC4H2, ZBTB7A, RAP1GAP2, PIGS, SLC35E4, XRCC1, CFAP410, BEX5, MGRN1, VSTM2B, ASMT, USP10, LRP3, TEKT5, IER2, SPTBN4, GPR68, MEIS2, TOX2
Column: elife-70779-fig8-data2.xlsx-Raw_enrichment_results-Unnamed_1726
Caption: of the adjusted p-value of each term. See also Figure 8—source data 1 and **Figure 8—source data 2**  Enrichment results of the genes in the consensus module (colored ‘turquoise’)

Genes (110): ZNF540, HRH3, DKC1, CIAPIN1, ZNF521, STK26, PCSK1N, TRMT2B, OSBP2, KIAA0513, ANKRD34C, L3MBTL1, TDRD12, RNF152, RBM11, GGA3, CACNA1A, P2RX5, CNKSR2, TBCD, CDC25B, INSL3, PRMT1, NALF2, ZC3H12B, RINL, SLC32A1, LMTK3, CACNB1, LONP2, NMRK2, SMG8, FLOT2, HDAC5, CYTH2, MOCS3, ADISSP, REXO1, WDR45, GPATCH1, ARSL, PFAS, ALG1, SLC25A42, IRGQ, CREB3L3, P2RX6, SUMO3, CCDC88C, NAA20, EIF4ENIF1, ANKEF1, GFOD2, ZXDB, NLE1, B4GALT5, WDR7, PRMT7, ZNF430, EDC4, GPI, FGF22, ELFN2, PORCN, PIK3R2, AKAP10, KIF3B, TOM1L2, RLIM, MED26, ZNF835, GSE1, ZC3H7A, ALDOC, PNMA8C, NONO, CTIF, DHRS11, BCR, SLC7A6, ZNF549, GLYR1, ISM1, ANKRD27, C19orf12, CBX4, POLR2C, TMSB15A, CCDC120, POLR3E, HLF, TVP23A, UBE2L3, PPP1R37, ZNF324, ATP6AP2, COG1, GNAL, SPRED1, NUMBL, AP3D1, GDAP1L1, YPEL2, ZNF329, SSBP4, JPH3, QTGAL, ARMCX5, ECSIT, RAD51D
Column: elife-70779-fig8-data2.xlsx-Raw_enrichment_results-Unnamed_1727
Caption: of the adjusted p-value of each term. See also Figure 8—source data 1 and **Figure 8—source data 2**  Enrichment results of the genes in the consensus module (colored ‘turquoise’)

Genes (110): ESRP2, AR, CAMKK1, HROB, LMTK3, FBXO27, RSL1D1, AP2B1, PDXP, RAB3A, NEXMIF, GID4, PISD, MAGIX, SLC7A4, NKPD1, CFAP61, FAM222B, SLC35A2, TASP1, SPATA2, JSRP1, TRIP11, STAC2, PNMA8A, SULT2B1, ST8SIA3, FAAP24, CDC25B, ZNF69, QTGAL, DNMT3B, SIPA1L3, ELL, CLUL1, LRP3, ANKRD24, NHSL2, THAP11, NLE1, TDRD12, C16orf95, HS6ST2, SLC2A11, ZSWIM4, EEF2, SLX9, NAGPA, AMER1, ARMCX5, SYP, EBP, POLR2C, INPP5J, PIK3R2, MAPK1, TOX2, CDR2, TSLIG3B, USP22, DOK4, MRM1, PRMT7, DHRS13, KCNG1, RANGRF, GDPD1, TTPAL, PEG3, CPT1C, DLG3, ZIK1, KCNN4, CABLES2, N4BP1, MMD, STS, GSE1, NRIP1, TBC1D16, DYM, RAB37, DHX40, B9D2, TAF4B, ZNF544, ZNF714, KLF16, METTL22, PALM, SMPD3, TIMM8A, AP5S1, CASK, TMED3, CLEC16A, ZBTB45, BORCS8, CHMP1B, KLHDC4, PDCD2L, SNAP25, GRB2, CCNE1, KLHL34, GPRASP1, ACTR5, TMEM38A, BRCC3, TNFRSF11A
Column: elife-70779-fig8-data2.xlsx-Raw_enrichment_results-Unnamed_1728
Caption: of the adjusted p-value of each term. See also Figure 8—source data 1 and **Figure 8—source data 2**  Enrichment results of the genes in the consensus module (colored ‘turquoise’)

Genes (108): ZNF530, ATP2A3, PALM3, PANK2, EDC4, REX1BD, KATNB1, ASB16, PNMA8B, CSNK1G2, RMI2, DOK4, RAB3A, NDUFAF5, ACACA, MPPE1, ZCCHC3, SEZ6, PLA2G15, PRR14L, FBXO31, RASGRP1, FADS6, DPF1, ABAT, USP25, PPP1R16B, AP2A1, GPRASP2, CDH7, SHD, ZFY, ZNF280B, LGMN, GNG7, CACNA1F, LIPG, PTCHD1, PCSK1N, NCAN, SGSH, CLTC, ATP1A3, BCAS4, NDEL1, HS3ST2, MISP, GPI, CBLN1, AP2B1, NEDD4L, ZFP90, CLUL1, TSHZ3, ADCYAP1, ZNF222, EIF4ENIF1, FLOT2, LRFN1, BLOC1S3, KCNJ12, ADARB1, ZBTB7A, PIM2, NECAB3, RTL5, CTU2, CDH2, ZNF749, GSPT1, ARMCX1, C16orf95, YPEL2, PDE4C, NOG, MINAR1, ATP9A, SLC9A7, SHROOM2, GPRASP1, ZNF563, DRG2, INSM1, SERINC3, HPRT1, MAGEE2, GPATCH1, RASL10B, SMPD3, FAAP24, EVPL, GDAP1L1, ASB12, SYP, DBP, ISM1, FBXL20, ZNF181, SIN3B, ALG1, GCAT, ZMYM3, NALF2, GID8, VSTM2B, ADORA2A, TMEM191C, ERVK3-1
Column: elife-70779-fig8-data2.xlsx-Raw_enrichment_results-Unnamed_1729
Caption: of the adjusted p-value of each term. See also Figure 8—source data 1 and **Figure 8—source data 2**  Enrichment results of the genes in the consensus module (colored ‘turquoise’)

Genes (106): USB1, ZFP90, ZMYM3, PDCD2L, TADA2A, NAPB, FBXO31, KATNB1, OTUD5, CACNA1F, CYP24A1, ARMCX5, CDK16, OCEL1, CDH3, TMUB2, BTBD2, SSBP4, HEATR3, KCTD2, PRKACA, CHGA, GRP, MAP1LC3A, SERINC3, FUT1, GPATCH1, DHPS, CALM3, DEPDC5, ARNT2, SLC7A6, UPB1, HAPLN4, ZNF285, SLC26A11, JPH3, TMEM59L, UBE2L3, RASL10B, METTL22, DGKE, CITED1, ADCYAP1, SLC35A2, FSIP1, CHODL, CDT1, B4GALT6, MYO5B, GIT1, AFG3L2, LRP3, ACOT9, GALR2, DHRS13, PCBP3, PGBDF, PABIR2, NEUROD2, USP31, FSD1, TMX3, RNF24, ZNF30, EXOC3L2, VN1R1, NRSN2, MACROD2, CLCN4, ANKRD54, RTL5, CREB3L3, PDE4C, DHX40, MYH10, AZU1, ZNF551, CHRNA4, NOS2, CA11, GPRASP3, RIMS4, SHISA9, MAGEE1, USP27X, SNN, ATF5, MYO15A, ANKRD27, DDX28, ADNP, ZC4H2, TMEM186, PTRH2, ADRA1D, LPIN2, DIRAS1, UBE2G1, ZSCAN22, SACK1D, CATSPERG, TIMM50, C19orf12, ZNF574, RSPH14
Column: elife-70779-fig8-data2.xlsx-Raw_enrichment_results-Unnamed_1730
Caption: of the adjusted p-value of each term. See also Figure 8—source data 1 and **Figure 8—source data 2**  Enrichment results of the genes in the consensus module (colored ‘turquoise’)

Genes (105): ZNF181, TDRD12, PGK1, MOCS3, PRNP, EARS2, ALKBH5, ESRP2, KCND1, AKAIN1, CBFA2T3, AP3D1, USB1, DACT3, PKIG, BABAM1, LPIN2, THOP1, RNF152, YWHAH, KCNC3, CEMIP, ZC3H12B, EIF2S3, RAB40A, SSBP4, JPH3, ZNF584, ATXN7L3, TRIB3, TOX3, YWHAB, PABPC1L2B, DMKN, PMM2, KCNQ2, RNF157, GNAZ, ANKRD24, ADRA1D, BEX1, CCNE1, CLCN5, ADGRL1, USP9Y, CEP76, PGAP3, GPRASP1, RTL8B, GGN, TANGO6, ENDOV, DOK6, USP11, FBXW9, NCAM2, MMP15, PIM2, TM6SF2, TXNDC11, SPNS2, MPND, AKAP1, PPP1R3F, PRMT7, CDH3, SELENOV, ZNF772, SGSM1, ZNF154, TULP2, GPR176, MARK4, SEZ6, COL6A1, KLHL26, ELL, CBLN4, DEDD2, ARMC7, EIF3L, MBD1, PCSK2, CA4, GSS, SYNDIG1, MED16, RCVRN, MRTFB, GPI, KLHDC4, NLK, SLC6A4, ZNF180, TOP1, HCCS, MOAP1, FUT1, NHSL2, DUSP14, YPEL1, GAREM1, GGNBP2, CLTC, ABAT
Column: elife-70779-fig8-data2.xlsx-Raw_enrichment_results-Unnamed_1731
Caption: of the adjusted p-value of each term. See also Figure 8—source data 1 and **Figure 8—source data 2**  Enrichment results of the genes in the consensus module (colored ‘turquoise’)

Genes (107): ABHD8, ZNF778, CTU2, MMP15, BFSP1, MAPK1, GAS7, RTL5, TCEAL1, CFAP20, GIT1, CSNK2A1, RFPL2, RPS6KA6, RTL8C, MMP24, EID2B, ZCCHC18, MSL3, ZNF41, ASXL3, JPT1, ZC3H7A, OTUD5, SLC23A2, PARN, GRIPAP1, ZNF556, RTTN, PRNP, NF1, ZNF549, TMEM97, KCNG1, KISS1R, FAAP24, KCNK15, DHDH, ELL, NUDT10, STRN4, FTCD, AR, EPB41L3, ZNF526, KLHDC4, SLC1A6, EPX, TMEM186, AKAIN1, LRRC4B, GRK3, LANCL3, EIF2AK4, ZNF30, EEF1A2, ZNF132, NPTX1, ERCC2, PROSER3, TOMM34, APMAP, PVR, SPRED3, RUNDC3A, HEMK2, PDCD2L, SHD, DDX3Y, MYBBP1A, PABPC1L2A, MIEF2, USP7, POLR3F, YJEFN3, PSMD3, PRPSAP1, AURKA, TNFRSF11A, HAS3, ZSCAN1, STARD5, TLNRD1, REX1BD, TSHZ3, SMPD3, APPBP2, JSRP1, SEH1L, PTRH2, CRTC1, SKA1, PLA2G15, USP27X, DHRS11, GPRASP2, UBR7, SEMA6B, SLC16A8, RPGRIP1L, UBFD1, TANGO6, BCR, SOCS7, TULP2, RTBDN, PTPRT
Column: elife-70779-fig8-data2.xlsx-Raw_enrichment_results-Unnamed_1732
Caption: of the adjusted p-value of each term. See also Figure 8—source data 1 and **Figure 8—source data 2**  Enrichment results of the genes in the consensus module (colored ‘turquoise’)

Genes (107): CFAP20, SLC16A2, GPATCH1, SHANK1, FAM171A2, FKRP, CSTF1, NPHS1, TLK2, DYRK1B, MEX3B, ATP9A, GRB2, KCND1, CAPN12, TMEM200C, CHTF8, DHDH, POLR1G, TMSB4Y, VMA12, SYN3, PJA1, BAIAP2, PPM1F, CSNK2A2, HDX, ZSCAN18, CILP2, NUDT11, SLC23A2, RWDD2B, SCO1, CDH7, TSPOAP1, CHIC1, TOMM40, EPB41L3, CTU2, MRM1, KAT14, ZFP90, FTO, SMIM10L2A, ALOX15, STMN3, NOL4, MSL1, UNC79, PCNT, RBBP9, DCC, TOM1, ZNF181, BUB1B, CLCN5, STARD5, ZNF57, RNMT, WFDC2, CPNE7, TVP23B, CITED1, UQCC1, BEX1, LRRC37B, GTPBP3, CBLN2, SRSF6, SUGP2, RIMS4, SEZ6L, CDT1, CDS2, ANKRD27, BAIAP2L2, VPREB3, ZNF530, ENTPD6, DCTN5, LINGO3, RSL1D1, LHB, PRPS2, SCRT2, ZNF324B, CALR, NPIPA2, SLC7A6, UBE2O, RADX, SYN1, CA4, POLR2E, TFE3, GSK3A, FXYD7, XK, TIPE1, EPOP, TMEM59L, AKAP8, FSD1, PMM2, HAPSTR1, HAS3, SLC6A4
Column: elife-70779-fig8-data2.xlsx-Raw_enrichment_results-Unnamed_1733
Caption: of the adjusted p-value of each term. See also Figure 8—source data 1 and **Figure 8—source data 2**  Enrichment results of the genes in the consensus module (colored ‘turquoise’)

Genes (108): ACOT8, ZNF551, DNAJC5, GRIN2A, YWHAB, KLK7, SLC9A6, CBFA2T3, TMEM74B, CRTC1, CDS2, PBX4, SPATA2L, SEC23B, ARHGAP35, NETO1, CLPTM1, ZNF519, ASPHD2, TDRD12, ZNF280B, RASD2, RAPGEFL1, MTMR4, ARMC6, PTPRM, CDT1, ZNF711, INO80C, SMPD3, CDH3, SACK1G, RLIM, ADORA2A, ASB2, EVPL, TOX2, TMX3, SPAG4, SARM1, WDR45, PVALEF, TANC2, LARGE1, ZMYM3, ELK1, KCNJ4, TMEM121B, ZNF30, PYGB, ADPRM, MAGED1, CHP2, KLHL26, PIP4K2B, MEIOC, RAD23A, CIC, MBD2, GINS3, UTP4, PTPRS, FOSB, CYGB, TSPAN7, TLE6, PABPC1L2B, TMEM200C, GNAO1, TBC1D8B, DISP2, ZNF780B, CSNK2A2, PSMC4, GLTPD2, ACACA, WDR88, FAM209B, CCDC120, MPND, CHTF8, GSPT1, ZNF329, RHOT1, UNC13A, CHGB, HNRNPL, RAB9B, DMKN, USP7, CBARP, NOMO1, POLR3F, NUDT10, SLC16A2, MEX3B, NF1, TMPRSS9, ZNF324, APPBP2, TRAPPC2, LHB, ZFP64, EFL1, C19orf73, WIZ, CCT8, LRFN3
Column: elife-70779-fig8-data2.xlsx-Raw_enrichment_results-Unnamed_1734
Caption: of the adjusted p-value of each term. See also Figure 8—source data 1 and **Figure 8—source data 2**  Enrichment results of the genes in the consensus module (colored ‘turquoise’)

Genes (107): RAB12, NACC1, KLK10, JMJD6, ADAM11, GALR2, PPM1E, HAPSTR1, ZSWIM3, SHISA9, EFL1, MINK1, CBFA2T3, RTN2, NEXMIF, EFNA2, SLC17A7, ATP6AP2, DOK6, TOM1, CYB561, AP1S2, PAFAH1B3, TLE5, PEX26, AMFR, GINS1, ZCCHC3, NDRG4, UPK1A, ARHGAP28, FANCA, LASP1, TANGO6, PROSER3, FOXRED2, ESCO1, PCDH19, SLC39A6, METTL2A, MAGIX, LIN7B, SLC24A3, OTUB2, TADA2A, ATF7IP2, RSPH14, CRTC1, UNC119, GPATCH1, HPS4, RHBDL3, FGF13, WIPF2, RBBP9, RBM12, HOMER3, ZNF544, NONO, UBXN6, SYNE4, CPEB1, JOSD1, ARHGAP44, PABPC1L2A, GRIK1, RLIM, NPAS1, FBXO27, TOMM34, ZCCHC18, SNPH, FAM156A, B9D1, GDAP1L1, LRP3, KNSTRN, FSCN2, FXYD7, ZNF14, MAP3K10, GINS3, CYP24A1, NUDT11, ZNF778, ZNF407, ZFP90, PDXDC1, NIP7, ZNF630, RAE1, UPB1, LRRC37B, ZNF154, TRMT6, WDR45, WDR7, GNG7, PRPS1, SLC25A42, PPP1R37, ZNF512B, TINCR, MAP1S, EPS15L1, PRKCB, UTP4
Column: elife-70779-fig8-data2.xlsx-Raw_enrichment_results-Unnamed_1735
Caption: of the adjusted p-value of each term. See also Figure 8—source data 1 and **Figure 8—source data 2**  Enrichment results of the genes in the consensus module (colored ‘turquoise’)

Paper: PMC9005191 (part 129 of 167)
